Gene lists read by software from the paper's tables and supplementary files (Rummagene). Names were converted to human gene symbols, whatever the organism studied; row order is not kept.

Genes (19): ATF2, SOX12, MET, SIRT1, EGFL7, PTN, CDK5, CTNNB1, EZH2, DKK2, CCND1, PTEN, ZEB2, FOSL2, FOXK2, TCEAL1, NME1, FBXW7, CPEB1
Column: cancers-17-00579.nxml-Table_2-Gene

Paper: PMC11853212
